Paper: PMC9647041
Source: Rummagene, which extracts columns of genes from supplementary tables. Genes are given as human symbols even where the study used another organism, and not in the table's order.

Column: mmc6.xlsx-Table_S5_Assembly_analysis-entrez_gene_name
Caption: of integration of each RP into the ribosome (de la Cruz et al., 2015) (**Table S5**)  Table S5. Ribosomal protein assembly analysis, related to Figure 2
Genes (81): FAU, RPL10, RPL10A, RPL11, RPL12, RPL13, RPL13A, RPL14, RPL15, RPL17, RPL18, RPL18A, RPL19, RPL21, RPL22, RPL23, RPL23A, RPL24, RPL26, RPL27, RPL27A, RPL28, RPL29, RPL3, RPL30, RPL31, RPL32, RPL34, RPL35, RPL35A, RPL36, RPL36A, RPL37, RPL37A, RPL38, RPL39, RPL4, RPL41, RPL5, RPL6, RPL7, RPL7A, RPL8, RPL9, RPLP0, RPLP1, RPLP2, RPS10, RPS11, RPS12, RPS13, RPS14, RPS15, RPS15A, RPS16, RPS17, RPS18, RPS19, RPS2, RPS20, RPS21, RPS23, RPS24, RPS25, RPS26, RPS27, RPS27A, RPS28, RPS29, RPS3, RPS3A, RPS4X, RPS4Y1, RPS4Y2, RPS5, RPS6, RPS7, RPS8, RPS9, RPSA, UBA52

Column: mmc8.xlsx-Table_S7_RPL5_and_RPL11-Heatmap_Data; mmc8.xlsx-Table_S7_HEATR3_and_RPS19-Heatmap_Data
Caption: ability to stabilize p53 when depleted was dependent on the NSP (Figure 4A and **Table S7**)  Table S7. Data for heatmaps presented in Figures 4A and 4B, related to Figure 4
Genes (232): ADNP2, ADRB2, ANLN, APBA3, AURKA, BIRC5, CASP8AP2, CCNA2, CCT4, CCT5, CCT6A, CCT7, CCT8, CDC20, CDC25B, CDCA5, CENPE, CEP250, CHAF1A, CKAP5, CNKSR1, EFCAB11, EFNB1, EIF4E2, ESPL1, FAU, GAR1, GFER, GNL3, HNRNPC, HNRNPL, ILF3, INCENP, KIF11, KIF23, KLRC3, KTN1, LCE3A, LKAAEAR1, LSM7, LTB4R, MACF1, MDM2, MED14, MED21, MTHFSD, MYL12A, NAA38, NDC80, NOL11, NOP14, NOP56, NOP58, NR1H2, NTN1, NTN3, NUCLEOLIN, NUF2, NUMA1, PCNT, PGBDF, PLK1, PLPP2, POLR2A, POLR2B, POLR2C, POLR2E, POLR2F, POLR2G, POLR2H, POMP, PPP3CC, PRPF6, PRPF8, PSMA1, PSMA2, PSMA3, PSMA4, PSMA5, PSMA6, PSMA7, PSMB1, PSMB2, PSMB3, PSMB4, PSMB5, PSMB6, PSMB7, PSMC1, PSMC2, PSMC3, PSMC5, PSMC6, PSMD1, PSMD12, PSMD14, PSMD3, PSMD6, PSMD7, PSMD8, PSMD9, RAD51, RAET1G, RAN, RBFOX2, RBM8A, RPA1, RPA2, RPL10, RPL10A, RPL11, RPL12, RPL13, RPL13A, RPL14, RPL15, RPL17, RPL18, RPL18A, RPL19, RPL21, RPL22, RPL23, RPL23A, RPL24, RPL26, RPL27, RPL27A, RPL28, RPL29, RPL3, RPL30, RPL31, RPL32, RPL34, RPL35, RPL35A, RPL36, RPL36A, RPL37, RPL37A, RPL38, RPL39, RPL4, RPL41, RPL5, RPL6, RPL7, RPL7A, RPL8, RPL9, RPLP0, RPLP1, RPLP2, RPS10, RPS11, RPS12, RPS13, RPS14, RPS15, RPS15A, RPS16, RPS17, RPS18, RPS19, RPS2, RPS20, RPS21, RPS23, RPS24, RPS25, RPS26, RPS27, RPS27A, RPS28, RPS29, RPS3, RPS3A, RPS4X, RPS4Y1, RPS4Y2, RPS5, RPS6, RPS7, RPS8, RPS9, RPSA, RRM1, RRM2, RRN3, RTL10, SARM1, SF3A1, SF3A3, SF3B2, SF3B3, SFPQ, SGO1, SMC2, SNRNP200, SNRPB, SNRPC, SNRPD1, SNRPD2, SNRPD3, SNRPE, SNRPF, SNRPG, SPANXA2, SRA1, SRP72, TBCA, TP53, TPX2, TTK, TUBA1B, TUBA1C, TUBA3E, TUBB2A, TUBB3, TUBGCP3, TUBGCP4, TUBGCP6, TXNL4A, UBA52, UBB, UBE2N, UTP15, WDR75, XPO1, YWHAE, ZHX2
